Paper: PMC11133450
Source: Rummagene, which extracts columns of genes from supplementary tables. Genes are given as human symbols even where the study used another organism, and not in the table's order.

Column: 41419_2024_6767_MOESM3_ESM.xlsx-S2-Supplementary_Table_S2_Differentially_expressed_genes_in_bulk_OC_cells_co-cultured_vs_not_cultured_with_TME
Genes (1148): NEDD4L, C1QB, CRISPLD2, RBM44, ADAMTS4, OSBPL7, SERPINB8, H1-0, SFR1, UTP20, ZBTB25, NHP2, PRPS1, PRRT2, NR4A1, DSTN, LETM2, PPIL1, CCNL2, PDHA1, EIF2S1, NFU1, SYCP2L, POP4, CORO1C, C12orf76, PDGFRA, NUDT6, MYL12B, CDV3, RNF8, SLIT1, TRA2B, SMURF1, CHCHD1, SMYD5, ATP6V1D, TUBA1A, MCHR1, TERF1, PCMT1, MYB, SERPINB2, TUBB3, TUBB4B, ARF3, LRRFIP1, PHAX, TSHZ3, ARPC5, MYLK, SLC25A18, MRPL58, LRRC4, FERRY3, SPAG4, FAIM2, STARD4, RNF112, PJVK, CXCL8, ITGA10, PAQR7, USP49, MISP, GLRX3, ATP8B2, GDAP1, C14orf93, PLCD4, EFR3B, BZW1, PPP1R3E, GSTO2, BCKDHB, C1orf198, FGF8, MRPS23, SCG2, EI24, ADGRG6, TUFT1, XPC, PCDHGB7, EIF1AX, DDX27, DSE, GPN1, NOVA2, LPAR1, POU6F1, ZBED6, ACSF2, ASPM, CHKB, GGT7, ATP5PB, RNGTT, CLCA2, RPP40, FOXO1, ENO1, FBLN1, MSTN, KCNE4, CAPN3, PYROXD1, ID4, VNN1, KLHDC8B, ANAPC7, PDCD6, PFDN1, IL15RA, SSTR1, MID2, ATG16L2, PDCD2L, IGSF10, MT1G, MRPS7, FUT8, NDUFA8, DGAT2, TPM1, DEGS2, VSIG10L, GNB3, TIMCC, NPM1, PLTP, YBX1, CBLN3, CRTAP, ETS1, MTX2, PARP6, DHCR24, TMEM14B, RPS6KL1, BLZF1, RGS4, STAMBPL1, CXCL12, BEST1, ZBTB16, TRMT2B, GIPR, NIPSNAP3A, SNX32, WDR91, RTF2, NR4A2, SMIM7, ANXA3, RNF135, PUS7, RASSF4, TSPAN33, RPS26, CALM1, TSTD3P, NGLY1, TM4SF4, GOT1, NDUFB2, DAB1, TPCN1, ALPK1, IL1B, B3GNT2, RIOX2, TF, PCDH7, C16orf86, ARPC1A, DPYS, ANXA1, SOD2, ARMCX4, KRT19, LPAR4, MAGEH1, SPATA31H1, PSMD14, PTPRN, USP21, EZR, FRY, HNRNPK, TOMM5, YWHAQ, GDF15, CHI3L1, REV3L, GUCY2D, CPXM1, NOP56, QSOX2, NSDHL, C1R, SOD1, PCBD1, HESX1, NUP35, DCST2, CCNDBP1, ATP5ME, RHOA, DCHS1, HINT1, UBE2U, CYP51A1, TTC1, ENSA, NOP2, VDAC1, ING3, PI15, MMP19, H6PD, DENND2B, ITGAV, PATL2, PSMD13, TPMT, SEL1L3, RNPC3, HSF4, EHD4, AUP1, AK2, GOLGA8A, TANGO6, FDCSP, SH3PXD2B, DNAJC6, CCT2, HOXB3, SLC9A5, LSAMP, ZC3HC1, GALNT15, TRIM58, ELN, ZNF445, UBE3C, CXCL6, VAMP8, UBE2L3, NTN4, TSHZ2, FER, KLF15, SERTAD1, CLDND2, DPCD, TIPARP, LAPTM5, STEAP2, PTPN22, BRCC3, TXNDC9, KLHL3, CD68, NPR2, NIPAL4, SNX6, SMIM38, IL11RA, RAC1, VAMP1, MICU2, MRPL20, YARS2, HMGCR, MAGI2, PTPRJ, SPAG1, SEPTIN10, PNO1, B3GALNT1, SERPINA3, ASAP2, UBE2N, ZC3H6, TMEM225B, MYL6, MRAP, HPS4, TMEM154, TAFA2, RHOC, PVR, PSMC3, SNRPN, CLCC1, N4BP2L1, LOC112268458, F3, SNU13, C1QBP, UNC5CL, EXD2, TRPM6, ABHD17C, SNRPD1, KCNK1, PARK7, LIMD1, MBD4, LAMA2, WBP1, PEA15, PPIA, IL20, CDH17, PHKA1, SLC39A11, TSPOAP1, RUNX2, GRSF1, KLF11, PNP, POLR1G, IHO1, F5, NUDT4, MEX3B, ELOVL1, SCHIP1, CFAP20, ACER3, VPS29, VWCE, PHLPP2, ANPEP, CFL1, EZH1, EDNRB, TRIB1, TGFBR3, PIWIL4, SLC35F3, MTFP1, BHLHE41, HCCS, MLX, OR2W3, ACTBL2, DDB2, PDRG1, AMPH, MRPS9, CALML6, NDUFA9, MIMS1, ZDHHC4, GFM1, NIPSNAP3B, WSB2, ADIPOR1, CELSR3, LOC107985567, ANKRD28, RNASE4, TNFRSF10D, TMEM8B, HTR2A, MMP2, STK32B, PIP4K2C, FOS, SLC25A19, DNM1, ANGEL1, TARS1, UPK1B, FTH1, MESD, CTDSPL, ATF3, RP2, NRAS, RPF1, RRAS2, RHCG, NOTCH2NLC, C19orf18, PHF7, ANKRA2, CD163, PSMA7, BCCIP, HTR7, PRKCZ, DNHD1, VEZT, EBP, TRANK1, MEAK7, ADGRA2, IL6, CAPZA1, KLF6, HNRNPAB, SLC2A10, SLC18B1, NINL, ZNF547, LRRC59, GTF3C6, CEP15, MOB3C, STK36, RALB, PSMA5, G3BP1, PCDHGA12, UCN2, HMCN2, PRKAB2, NDUFS4, DNAH2, ERLN, PLPBP, RAET1E, GPR173, AGAP2, TRNP1, EIPR1, SMS, TNFRSF1B, PLXNC1, PLEKHB2, SLC7A6, SPACA6, MPZL3, IDH1, MACF1, VTA1, IGFL3, GSKIP, IL18, POLE4, ATP6V0A4, TMX2, BMAL2, YPEL4, THBD, COL7A1, TTC21A, ANXA9, PGAM5, COA4, ALG14, RBM19, ARPC3, ZNF773, COX17, NQO1, LYPLA1, MFAP4, ADRA1A, KRT8, TAGLN, ZCWPW2, TDRD6, ZNF419, JAKMIP3, NAXE, IRF1, SLC47A2, NXPE2, PPIP5K1, NUDC, WDR77, FIBIN, SPATA25, TXNIP, SEC14L5, TIMM17A, PMAIP1, IGFBP1, RIPOR3, SUPT4H1, PI3, TMA7, ACAT2, ARAP2, ABRAXAS2, CYP27A1, PPP1R12B, DTX1, ZNF454, COL16A1, RRS1, PHB1, SRXN1, SLC19A3, KCND3, EVI2A, FMO1, MAMDC2, XRCC6, FBXL2, SMAP1, SAMD15, NOP16, LRP8, SSPN, UCHL3, PHF13, MREG, SPATA6, FGF1, SAT1, LAS1L, NIPAL1, PLA2G6, CWC25, EXT1, TWF1, INSIG1, RAB32, LRRC42, C12orf43, PDE1A, TMEM126A, MRPS28, KCMF1, MRS2, RUVBL1, MUC13, LETMD1, LCNL1, COMMD8, SEC23B, ADHFE1, PRKN, SAP30BP, TUBB6, ACCS, AHCY, C1QTNF6, IL18RAP, SH3KBP1, CDK6, MT1H, BCAS1, SPA17, PDE4C, TSPAN18, SMIM5, KCNAB3, TM6SF2, SMYD2, CCDC167, RALBP1, COL1A2, CCT3, MRPL27, MXRA5, EMG1, SQLE, MYO15B, MYL3, IVL, C9, VASH1, COQ7, ORMDL2, SLC71A2, DHX9, SLC2A3, SCRG1, PIPOX, CMC4, ODC1, TCP1, KIF13B, ATP5MF, ENO3, SNAI2, OLA1, LAMB1, AMT, FOSB, ALDH1L2, GRPEL1, COPS9, HSPA8, LEKR1, PIGU, ACSM3, SLC25A27, SGK2, PAEP, PRSS35, UTP14A, SEC31B, NOL7, MSANTD3, CHCHD3, SSC5D, C7, LOXL3, S100A10, CHAC2, FAM3C, TNFAIP3, ZFP90, SRSF9, SLC25A5, GSDME, TRIM16, HSBP1, FASTKD5, BDKRB1, APOBEC3D, SLIRP, SPRING1, MROH9, RIMKLB, CD1D, IL1R1, CAV1, CDC27, PDCL3, DHODH, BEST4, GRIA3, TXNDC17, GLT8D1, HACD1, ARHGEF6, SYNCRIP, SLC6A16, ZNF785, CCT5, TPST1, NOCT, ZKSCAN1, NID1, BORCS8, EXOC6, SERPINF1, ABCF2, ANKRD34A, UVSSA, ATP5PO, FAM120C, ABCA1, DACT3, TIMM8B, HES1, LDLR, ATRAID, NR4A3, NOD1, SDK1, ACTG1, ACSM1, RAB8A, PPP1R7, IDI1, TRAF1, SAA2, PRMT5, DUSP3, COX7B, COL6A3, ANKRD37, TUBA1B, PDZRN3, ABCG4, SKA2, SORCS2, GARIN4, EIF3I, P4HA3, BTG1, NSUN2, SYTL3, TOMM22, NME1, EBF4, CYSTM1, DBI, SRPX2, ADAM20, HAPLN3, CRTC3, LRIG3, NUDT15, AMMECR1, GLRX, PLCXD2, CALM2, FBLN7, PDGFRL, C1orf52, YWHAH, IL1A, CXCL2, GLRX2, CSTF2, TUBB2A, DLAT, EIF3B, TDRD7, RAB38, LRRC1, ACSL3, INHA, BTD, FHIT, DOCK7, CRIM1, RAPGEF4, DCTPP1, VDAC2, IFI16, TMEM268, RTCA, PSD3, TRO, SHISAL1, TPM3, SRP19, TRIM9, FRMD6, LSM3, TOMM6, FARSB, EIF3H, PHF21A, BTBD10, KIF9, KIRREL3, PPP1R15A, TLN2, TCEA2, GRB2, YWHAZ, DNAJB5, NAA20, GK5, EVA1A, CREB5, CYB5B, RSU1, YRDC, PPP1R3F, SLC7A8, MRPL47, SNRPC, LYAR, BSCL2, LMBR1L, ZKSCAN8, PTGFR, SIDT2, CDC42, L3MBTL1, SUPT3H, ITGA11, PHLDA1, MCEE, GNAI3, BGN, RWDD2A, BRI3BP, FGFBP1, GCKR, PSMD11, SNX12, SMYD4, TRMT10A, ADAMTS6, FDFT1, NPTXR, BUB3, PPM1G, STEAP1, HLF, CSAD, CAPS2, TTC3, JPT2, CARF, RAG1, STEAP4, ITGA6, RBM24, DTWD1, MBD5, PCSK1, BOLA3, MAFF, COX7A2, TDRKH, CSDC2, TTC27, HORMAD2, DCBLD2, SYT11, BCL2A1, PPA1, SYAP1, KRT80, GPC6, FHL1, AHSA1, PDGFRB, YWHAB, RANGAP1, BCL6, JADE1, PNPLA7, STARD9, THBS2, CACNA1G, HTRA3, MAS1, ARPC4, NRP1, MRPS15, P2RX6, SLC43A1, MMP9, KARS1, MSMO1, UNC13B, WDR1, SEC11C, FMO2, DNAH12, JPT1, DNAJC12, GLTP, PTH1R, POLI, GAS1, B4GALT4, ZNF541, DYNLL1, CACNG8, IFFO2, OLFM2, ADRB2, GPR162, CNTNAP1, MEMO1, HK1, ANKEF1, ARHGEF25, SPATA13, LVRN, ERICH5, TCTN3, PDS5B, TRIM66, SLC25A25, ZNF599, PDZD11, POLR3B, CAVIN2, ENC1, NID2, FBXO32, RSRP1, LNX1, TYRO3, VMP1, CACNA1A, TMEM74B, ANKRD10, PTGDR, SAMD9L, MRTO4, MAP3K12, DDAH1, SH3TC2, PIGV, COQ8A, CCT4, TAX1BP1, KCTD9, KLF2, PDAP1, SLC7A11, RUBCN, KBTBD8, ERC2, CPZ, CSRNP1, KMT5A, SNRPD3, OLFML3, DLD, NEIL1, EIF3D, DCUN1D2, METTL2A, KRT18, DFFA, CCIN, DSC2, DPY19L3, WWC2, HMGCS1, PARP12, G0S2, SNRPF, UQCC2, EMP1, MPDU1, PPP4R1, JAK3, RUNX1, DNAJB6, GSDMB, ADAMTS14, HEATR3, PIGA, OPA3, DIS3L2, MRFAP1, SP110, CACYBP, CRACR2A, PAPLN, STIP1, ACVRL1, DYNC1LI1, RRP15, MRPL48, TCHP, HUS1, TMEM91, TES, RBM8A, ZNF521, UBQLN3, OCEL1, SAE1, GPATCH4, MALT1, RPL36AL, CRLF1, PYROXD2, MYCBPAP, KCND1, OLFML2B, MAPK1, SLC25A37, RASD1, KIAA0825, CUL4A, LRRC15, CYP20A1, KCNJ1, ADSS1, FBXO28, PLIN1, CHST1, SERBP1, NEK7, YWHAG, TNFAIP6, TUBG2, MOXD1, KIF5A, POLR1E, EIF2B1, STK17B, LMAN2L, CTCF, ACTR3, DBP, SYT1, MRO, ANXA2, CD14, SSR3, POLR2F, ZNF740, LOC728743, RAD52, NDUFAB1, COX20, GLG1, CEP126, CHST11, MRPL46, SMC1A, ADAM21, HARS1, CCT7, PLXNA4, ADSL, KLF4, CHI3L2, SRSF3, PRDX1, TOM1L1, GNB1, DIMT1, NOL9, DHX15, MAML3, CYB5D2, ROBO1, ATP5MC1, TUBB2B, SATB2, EIF4H, PPP2CA, HSP90AB1, ACLY, MMP14, RARRES2, ITSN1, GTF2A2, POP1, CKS2, MRPL9, AKR1C1, NOTCH3, IRAK3, SERPINE2, BDNF, TFAP2E, KRT7, GANC, SCD, ABCC6, KIF3A, RAN, PSMC2, ZNF846, TUBA1C, MYO15A, PSMB6, SPRY2, MRPL18, HNRNPM, ALDH1A3, NCOA5, HBEGF, LARS2, TCEAL1, NDUFA12, SAMD9, DAB2, CCT6A, SH2D4A, NFAT5, DNAJB1, CLPB, ETF1, CEP89, ZNF606, TBC1D26, SNCAIP, RAD21L1, STPG1, TSPYL2, PCOLCE2, SNED1, ISLR, PABPN1, INIP, SORD, RABIF, TNFRSF21, LMOD1, RASL10B, PSENEN, C10orf67, TXN, ASIC1, DENR, COQ3, COL15A1, DTD1, SELENOW, UBE2G2, KCNJ8, CYCS, CORO6, TMEM156, ANKFN1, AACS, ERG28, STX18, LIF, ATP5F1C, FKBP7, SLC25A4, EBNA1BP2, PMCH, KLHDC1, C1S, POLD2, CCDC190, HYI, PRRX1, ABCC9, ATP5MC3, FDPS, MRPS22, DEPP1, TKT, C11orf71, IGFBP5, FGF2, WDR43, PIM1, SDR42E1, GREB1, CPA4, TTL, PCOLCE, EFS, CTNNA1, STAR, F8, APCDD1, TGFBI, KIZ, ANXA10, C2orf92, FER1L5, OVGP1, TMOD3, GPRC5A, IL12A, GAREM1, BANF1, PHF24, SVIP, ABRACL, ATP5MG, TEAD4, PLIN2, CSRP1

Column: 41419_2024_6767_MOESM3_ESM.xlsx-S3-Supplementary_Table_S3_Differentially_expressed_genes_in_OCSC_co-cultured_vs_not_cultured_with_TME
Genes (2233): SERINC5, LRP4, TMEM221, KCTD12, MAP7, NDRG4, SLC17A9, RACGAP1, CCL28, GNS, S100A6, FAM162A, MGAM, DTX1, LBH, XRCC2, RPL22L1, GPT2, SNX30, LLGL2, PUS1, MND1, TNRC6B, HSPB8, ME2, LRRC75A, TCERG1, DYNLT4, SMCO4, ABCA5, MAN1C1, UBE2T, HERC3, POGLUT3, SCML2, SRSF5, FZD3, ACOX1, SYT4, GABRB1, ATP8A1, GALNT14, CCNB2, HMMR, ALDOC, FANCB, ADK, NPTX2, CENPE, KY, NOLC1, FABP5, PDE7B, ABCA9, CDC25C, GRAMD1B, CHGB, SLC16A9, XPOT, ARAP2, H2BC6, LRRC61, RORC, PSEN2, ACLY, LYAR, TMBIM1, FRAS1, NXF1, NSUN2, ABCA6, TMEM217, PAPLN, USP51, CPZ, RRAS2, SNX10, CNNM2, SYT14, ATF4, GADD45G, SV2B, CENPM, EPHA3, PPP1R9A, AQP5, FAM13B, OLFM2, LRR1, GFPT2, APOLD1, PRPH, SHISA2, DDX21, FNIP2, CCNF, ZWINT, RSKR, H2AC14, SMIM14, POLR1E, GAPDH, PDIA5, GRM1, SLC4A8, FANCD2, TMPO, TUBA1B, DSC1, DEPDC1B, EYA1, COL24A1, ANO5, WDR54, CHEK2, GALNT1, ZNF431, TEK, CDKN2B, NUP205, NPR1, MRTO4, SRPK1, H2AC16, NEO1, MZT1, SIGLEC9, POC1A, EMILIN2, SLC7A14, KIF22, OXCT1, ASAH1, NABP1, GLCE, SDCBP, RAMP1, KIF20B, CCNA2, EIF4EBP1, FAM107B, CCDC178, KPNB1, ATP8A2, MARS1, CEP152, LOC105369591, RELN, ARPC5L, C5, PCDHGB1, B3GNT9, REPS2, STARD4, UCK2, DHFR, SLC41A2, LAMA3, DNAH7, ORC6, MSRA, ADM2, CFAP210, CELSR2, LRRC17, LIPG, STXBP4, ERICH2, IFFO2, TBX2, MANEAL, TPPP, PEX5L, TMSB10, EPRS1, ISM2, VSTM4, PAPSS2, RPGRIP1L, CENPQ, ADAM17, NDC80, AMD1, NR2F1, LSM4, DUSP10, CKAP4, C1QA, C3, PWP1, WDR43, HORMAD2, CELF6, SAP25, AIMP2, PTGFR, NHSL2, MAP2K1, AHCYL1, MEI1, NEK2, ANXA2, TMEM121B, CFAP20DC, RASD1, CACNA1G, AKNAD1, SHC2, IRF1, HSD17B11, NDRG2, BAZ2B, WBP1L, PCDH19, SETD6, HIF1A, MPI, NLE1, ART5, H3C3, CAVIN1, RNF115, ASPH, CYB5R2, GABARAPL1, KLHL24, ALKBH2, PTGES, KCTD7, CCDC34, TRAP1, PMEPA1, B3GALT1, AMIGO1, PRELID3A, PRKCH, SSBP2, KIF24, COLQ, PDCD2L, GALNT7, RFC3, LYPD3, PTH1R, NIPAL2, NEIL3, ZNF331, SMPD1, EXOC6, NFE2L3, SUCNR1, LGALS2, ZFAND5, MGP, PRKCD, SMOC2, STOX2, VWA1, MRPL3, CXCL2, LRRC37A3, EPB41, HERC5, SERPINB7, MXD3, IPO5, ADM, PDE3B, TGFB2, GJA3, SLITRK5, RNPC3, TLE4, CENPI, PRKCB, KIF20A, SEPTIN3, GNB4, VIPR1, GCKR, BTC, NR4A2, COLGALT2, COL6A6, MPZ, PF4, KIF4B, MYO5B, KIAA1217, MUC12, ABCC11, ZFYVE1, RTN4, PLA2G4C, USP1, IL1B, CES4A, TDRD6, NUBPL, ATOSA, RASL11B, SERPINB2, PARPBP, ERRFI1, RIPOR3, SLC49A4, NCKAP1L, LAPTM4B, PROX1, ERG, IP6K1, LRRC25, FILIP1L, TBC1D8, KCNG1, ALOX15, NYNRIN, PLA2G6, STAT3, MIOX, ERCC2, SEMA6A, TSPAN11, TOM1L1, NEFH, IL22RA1, CIITA, ALAD, CKAP2, COTL1, LMBRD1, BEAN1, H2BC15, SMIM5, TP53AIP1, MCOLN3, CDC14B, ASTN2, UBE2C, PTER, IDH2, GSTCD, PCDHGC3, C2CD4B, CYBRD1, KANK2, SARAF, C8orf88, NCALD, SYS1, FTH1, FAM222A, ZNF485, SPATA31H1, YBX1, ARHGEF40, SLC17A5, KIF23, SCLT1, H3C2, FOXO4, LRRN2, RASL11A, SPIRE2, GINS1, OBP2A, DLGAP1, LUM, HDAC9, CXCL8, CCDC112, MSMO1, CAV1, TIPIN, CREG1, VASH2, FAP, MGLL, HECA, ATP6V1C1, CTNS, RANBP1, SYBU, PNMA6A, FBXO33, PDGFD, TSHZ3, KLF4, CFAP70, CTSB, RGCC, DLC1, TNFSF14, PRRG4, PARP15, BZW1, RETREG2, MYLK2, DAW1, CDH1, ANKRD44, RAN, XRCC3, PSMG4, ESR2, H1-5, BMP3, KCNS1, CDK5RAP2, KCP, PLK1, ATP9A, NCK1, PSAP, ABCD2, MYCT1, PCYOX1L, CNNM3, RHOB, SKA3, SIAH2, CYSTM1, CKS2, PDCD11, NCAPD2, FRMPD4, CDC7, NBPF3, PNRC1, CDKN2D, MTCL1, IFNAR1, PRKG1, TRIB1, CCND1, ADAM22, STAT6, ANKRD1, LOC105369669, FDPS, CNR1, GPR143, KRT79, CNTN4, RBL1, H1-1, H3C13, ZDHHC11B, RAI14, SMOC1, AK2, SRSF8, MGARP, TNFSF10, MAPRE3, NUSAP1, LDB1, MMP15, ERCC6, BPGM, E2F8, TPX2, KHDRBS3, RAD21, CERK, SPHK1, ANXA3, ITGA7, EXOSC2, PLPP3, KCNB1, STMN1, KLK10, PIMREG, FIGNL1, UBL3, ARPC1A, AUNIP, CPNE5, SSRP1, B4GALT4, RNF125, LRRN4, CADM4, BRCA1, MOSPD1, CDC45, PEBP4, DIO2, MAP3K12, HSPB3, PEAR1, EXO1, METTL22, PCDHGA10, ZFP28, CREM, CCL7, PLPP2, EPC2, GATA2, GRPEL2, FAM216A, IL18, ATP6V1B2, TP53RK, FOXD4L1, KHDRBS1, FAIM2, BACE1, CHML, SLC45A3, ATP10D, RTL9, ZNF726, MRPL24, C11orf87, XTBD1, HSPA13, JRKL, KAT2B, WASHC2C, HYI, BAIAP2L1, RPRM, THSD1, TP53INP2, CENPV, ALYREF, SSX2IP, SYT12, NFKBIE, TFDP2, LGI2, GARS1, NGF, SDC2, BIRC5, CHAF1A, DTWD2, MMAB, PTPRO, NCEH1, TBL2, CD1D, KALRN, SEMA5A, PHYHD1, GALNT12, CYB561D1, ADRA1A, TGFBRAP1, COL8A2, GABBR2, THSD7A, SLC25A13, TYRO3, KIF2C, C1S, ST3GAL6, PRSS3, SLITRK4, CLEC4M, TCF7, SMYD2, HPRT1, IL10, KNSTRN, RCBTB1, IMPDH2, RNFT1, ADAM11, HSF2BP, WNT10B, ENPP5, FDFT1, TRIL, GINS2, SHMT2, HTR2B, MMP14, FOSB, ITPKA, TMEM86A, MYBL2, ZFP36, SNRPA, AR, CMYA5, VGLL4, EFNB3, TXNDC16, NOP56, NEDD4L, PIP5K1B, SMPD2, AIRIM, HJURP, NOTUM, METAP1, C3AR1, MYB, SYNDIG1, RASIP1, SMAGP, TAGLN, H2BC18, RND2, SPTA1, DMC1, MYO3A, AMIGO2, SLC6A16, IMPDH1, TIMP4, SLC8A1, KLHL35, HMGXB3, STC2, SPAAR, DUSP1, KLF2, SH2D4A, MCM9, ZNF704, SFXN3, SLC43A3, ATP6V0A1, KCNS3, NLRP1, SYNJ2, C11orf96, TMEM97, KIF5C, PCDH18, RAB7A, ECT2, MRC1, ZFTA, SLC46A2, IL12A, PRMT5, VPS13C, ESPL1, PELI2, RPL39L, RNF130, SGO2, RGMB, FRAT2, SERPINB6, GLUD1, VEGFC, ARNT2, SLC44A3, EFCAB12, TEX22, SHBG, SFXN5, ASNS, H3C11, RNF122, ARL14, NAGLU, DNAJC1, GASK1B, CPXM2, C3orf52, CCDC102B, RMI2, PYCR1, TNFAIP3, ALPK2, UBE4B, TTYH2, BAMBI, DNAJC3, CD14, MLLT11, SMPDL3A, SLC40A1, CHAF1B, PPM1L, CAPN3, ANGPTL2, CA11, MT3, IL6, LHFPL6, ATP6V0D2, AGO4, PFN2, AP5M1, SERPINI1, FSTL1, UNC13A, KIRREL3, PLCE1, CDT1, PARM1, FAM171B, TOP2A, PRKAR2B, TESMIN, CLIC2, RUMY1, MST1, NMNAT2, CDK1, IARS1, SPC24, RASGEF1B, DKC1, ADGRL4, SARS1, RPS21, GAS2L3, JHY, ZNF480, SLC36A1, LPCAT3, ICAM4, GSDME, CAV2, BORA, ENDOD1, CBX1, CHTOP, CCDC68, FOS, MTHFD1L, NPC2, GLMP, ISM1, SNAP29, TLR7, TMA16, SEC31B, PCDHGA1, WDR7, PDZD2, PRR9, HAND2, CLN5, FSD1, SLC2A12, TRIM67, VPS18, REXO5, PRMT1, RAB29, IGFBP6, SPATS2L, VCAM1, ZNF367, CDH13, TK1, NUDT9, SYT15, WWC2, KCNT2, MYLIP, ACACB, KRT18, CERS5, CEP128, FANCA, DSG3, ARHGAP42, UAP1, CENPW, DTNA, MAOB, IQCM, SKA2, CCDC150, ABCA8, SULT1E1, SMS, PUM3, TMEM204, CTSH, CD274, TROAP, PACSIN2, ACER2, LIF, RFC2, KIF18B, SLC6A12, MTUS2, P4HA1, GEM, RRAD, PLA2R1, TRAF3IP2, ACTA2, C1QBP, AKR1B10, COXFA4L2, ULBP1, KRABD1, COL11A1, IFI30, SNAPC1, HMGN1, DSG4, LMNB1, HTRA4, NLGN4X, DOCK10, GPR162, PCDH20, PDPN, GIPC2, DUSP2, RAB27B, C5orf34, KLF6, PLEKHG4, PDE4C, ZNF773, NEURL1B, ADAMTS14, DNAJC13, TM6SF1, PLOD2, MNMIP1, CREB5, PFKFB2, MARCHF4, MID2, ANXA13, C3orf80, ALDH2, ZNF708, NR4A1, FLNB, NOAZFP, NFATC2, CLMB, NLN, H3C12, ATAD2, FHL2, HPDL, TMEM151A, LCN1, SH2B3, COL13A1, JPT1, AARS1, TRIM59, NPTXR, NCAPG, KCNQ5, FCMR, WDR76, TTK, ARHGAP10, PRKCA, RGS10, BZW2, TACC3, TRAPPC10, MT1A, LOXL3, PIK3IP1, MTHFD2, EPHX1, TMOD1, FGF14, PPM1J, RPP25, ELAPOR2, ASAP2, ABCG1, MFSD2A, PCCA, CPVL, CLCN7, TIMP2, ZBTB7C, SORT1, TRIP13, BMAL2, SLC26A11, ETS2, FAM86B2, DES, TMC1, STXBP6, KIF14, SERTM1, SPINT1, SEMA3D, RGL1, THSD4, IER2, YWHAH, RHCG, SCD, MPP4, APCDD1, GPR158, FAR1, DCBLD2, MCM10, INTS13, PRR11, ARL4C, USP25, STX3, LDHA, CIT, BRIP1, SNED1, SYT3, NOB1, PTPRE, AMY2B, ADCY7, SPINK4, TIPARP, FAH, MKI67, RAI2, DTD1, MADD, IRAK2, LARP6, NRIP3, TTF2, DBF4B, LDLRAD4, CLEC2B, GARIN4, ATP6V1C2, LRP1B, FAM110C, IL20RB, RNASEH2A, IGF1, BRCA2, KRT3, BEX4, TEAD2, MTBP, KIDINS220, ERLIN1, SULF2, IL1RN, SMIM38, CCDC39, PLPP1, RBBP7, PLXNA4, HAP1, MLC1, MELK, ADGRG1, KLHL38, CLN3, CALU, LOX, SLFN12L, SYPL2, TMEM192, DRC8, CTSF, SATB1, CDC6, RAB20, PFDN2, EGR3, FBXO5, PIK3R1, SOX4, PLB1, CNGB3, CCDC15, ADGRF4, BOLA3, ATP6V0D1, NSD2, GPR156, TP53INP1, H3C15, SLC25A45, FADS2, ELL2, CADM3, GOLGA7B, PIP4K2C, PHACTR1, RRAGC, TAF1D, B2M, MATN3, H2AC12, NHSL3, SLC16A12, BCAT1, MCM8, ATAD5, SGCG, H2AX, PEPD, PLA2G7, GRIA2, ELMO2, GSTM2, LEPROT, SHCBP1, CATSPERE, SLCO1C1, PAICS, TMEM37, DTYMK, DLGAP5, PRIM2, SAYSD1, EPHA5, HS1BP3, CHEK1, SLC25A15, SNTG1, VRK1, SRGAP2B, IL5RA, H4C3, TMEM38A, ARHGAP11A, EFNA5, PPM1M, IL37, HPS1, GTSE1, CMKLR1, CLSPN, LITAF, AIG1, RGS2, LGALS1, FAM20A, METTL25, SLC22A4, TMEM150C, ID1, CMSS1, EXPH5, PGM2L1, CRTAM, ANK3, ARK2C, PSPH, TAF9B, GABARAPL2, NMI, GYS1, NCAPG2, PNMA2, VPS35L, KLHL36, RFC5, PCSK9, SLC38A6, UAP1L1, SLC27A5, PRXL2A, SKAP2, FAM180A, RRP1B, DTL, NRCAM, SLC25A28, LAPTM5, NOP16, TDRKH, SPX, TUBA4A, ADAMTSL1, ATP9B, GNPTG, PTGS1, ZGRF1, GPNMB, MTRFR, H2BC10, C9orf40, COBL, DSC2, NT5C1A, MCM6, CSTA, HMGN2, PIF1, CDH20, USP50, FABP3, NMT2, CBS, ELOVL6, CSDC2, MFAP5, ANP32E, FLRT1, RAB39B, OGFRL1, C21orf91, NTNG1, INPP5A, KIF1A, MAFB, CERT1, MYH14, ATF5, IL4R, SH3GLB1, CHST11, MCM2, PPARGC1B, TMPRSS7, PIK3R3, STEAP4, RRM2, CXCL12, CACNA1I, TCN2, HDAC5, LINGO2, TPRG1, PATJ, ETS1, TTC27, MAML3, RAD18, CHD4, YEATS2, MAK16, HSPA12A, TMOD3, PIP4K2A, BCCIP, CRLF1, CD82, PTX3, N4BP2L1, PAQR7, MPPED2, ZCCHC14, GLRX, HSPD1, KLHL21, IRS1, HMCN2, NPY4R2, RCL1, EIF2S2, SIPA1L2, FBLN1, PYY, ERCC6L, SYNJ1, ISCU, PRC1, PKD1L2, HDDC3, PHF1, COL6A3, P2RX4, PA2G4, MFSD6, NEK7, RIN2, FOXRED2, HSPB7, WDR5, PPAT, PIK3C2B, SASS6, REEP4, STUM, WWOX, TCEA1, ASPA, PVR, SPAG5, KCNAB1, BEX2, KCNAB3, TENT5B, ASTL, H2BC14, GPBAR1, RAB31, CENPF, ADI1, ARL6IP6, PCDHA11, TRIB3, AMHR2, PPARGC1A, LTBP1, RCVRN, PAEP, WASHC5, PFKFB4, CCDC69, NMU, HEXA, SLC9A5, BEND5, RHOBTB3, ERV3-1, PDE10A, H2BC17, AOX1, FAM217B, BDNF, COQ10B, DDIAS, H4C4, RAB33A, PPFIBP2, KCND3, PI4KA, LPAR3, XPO6, DGLUCY, BTBD19, YPEL4, CA8, EPHA6, MEF2A, ARMC9, WRNIP1, PGK1, DNAH2, CHAC1, CHMP1B, FGFBP3, ATF3, SLC7A1, EBNA1BP2, NUCLEOLIN, SLC43A1, LRRN4CL, SLC2A1, VEPH1, PLP2, CADM1, HABP4, FGF1, ZCCHC2, CCDC85A, JAM2, SLC6A8, JDP2, SACK1D, S100A10, PBK, COL17A1, C4orf46, VKORC1, NR2E3, SIRPA, CHI3L1, WEE1, MCC, DNM3, CYB561A3, FARSB, LARS1, CYP1B1, ZNF483, IL31RA, PARVB, MYBL1, PGPEP1, H2AC7, DRICH1, POLE2, FAHD2B, LRRC8A, SLC47A2, TMEM26, PFAS, HILPDA, APOBEC3B, CENPK, CKAP2L, SCARB2, TPI1, ZNF697, P2RX7, PSMC3IP, CPM, ITM2B, WDR3, BNIP3, CDC25A, PCDHB16, TWNK, H3C4, DONSON, EDNRA, ZWILCH, WHAMM, TNFRSF19, YPEL5, NRIP2, TUT7, TPP1, SNCAIP, STK38L, SYNPO2L, SRRM3, NUDCD1, RASL10B, ZCCHC24, GNPTAB, PNPO, SH3TC2, SECISBP2L, GPC4, NPEPPS, IL1A, DNAH17, STPG4, FCGRT, KIF11, LAMC2, ENO2, YARS1, GREB1L, HASPIN, FOXQ1, SEPTIN4, NECAB1, LRRC2, SH3D19, H2BC3, GLTP, SYCE2, FMOD, DKK1, C2orf72, MEAK7, BTG2, STX2, EIF3B, ALDH3A2, CKAP5, STARD13, BUB1B, SPRYD7, TCP11L2, MAPK4, TNNT1, VWCE, DENND2C, SLC31A2, HOXB9, H4C9, ZFYVE26, KDSR, ANKRD53, RUMY2, PODN, ITGB1, SPATA13, PRICKLE2, DDX5, SLC9B2, PBX3, AURKB, TUFT1, PSAT1, SLC22A23, DNAJC9, EVA1A, MAP3K9, STPG1, ACSL1, PPAN, TFR2, ABCA1, PATL2, KNTC1, AOPEP, CHDH, ATP2B4, CNTN1, C1QB, WDR62, C2CD4A, USP2, SUV39H1, CDC42EP3, CFH, CARD6, BMPER, MOCOS, DRC11, AKR1C2, EMILIN3, COL15A1, ZNF724, GAL, FUCA1, BCAS3, MFSD11, OLAH, MET, RAET1E, OIP5, ENC1, KNOP1, ATP6V1F, ANTXR2, TRNP1, POLD2, MERTK, CRISPLD1, BUB3, SNN, PROSER2, TSPAN2, EPS8, CSMD2, DHODH, CYP39A1, SLC30A2, AKR1B1, PCDHB11, KIF4A, SLC6A6, SCN3B, FAXDC2, CCN3, STAB1, PTPRM, GPSM2, TPTEP2-CSNK1E, ROR2, ACAP1, TMEM38B, FRAT1, ANPEP, TPT1, HK1, MYH15, CPT1A, UACA, RASEF, ATG14, NCAPH, ABCA10, ITGA1, H2AC4, STARD10, CSE1L, DHFR2, NUF2, TSPAN18, EPHA7, TENM1, NHP2, SMC6, RFC4, COL14A1, GULP1, IQGAP3, DEPTOR, NREP, BYSL, BCL2L11, ATP6V1A, ZNRF3, CAMK1D, RASSF1, RNF182, PCLAF, SMURF2, STIL, BARD1, ST18, PFKP, RIMS2, SERPINE1, BGN, ARMH4, IFNLR1, YPEL2, CENPA, DAZAP2, RSPH9, PTTG1, LAMP1, SFRP2, LOXL2, GDNF, ZNF419, DNM1, EEPD1, DMRTA1, QPCTL, PDCD5, CMTM8, TRIM24, DHRS7B, EVI2B, DUSP26, MAD2L1, HOXB4, CENPN, P4HA2, WARS1, HTRA1, CARS1, PDGFRB, MEF2C, JPT2, AMPD3, VLDLR, LGALS9, STK4, SLC1A4, SPSB1, ST3GAL5, ALDH1L2, IL19, CDON, HMGXB4, RCN3, PRL, SLC7A8, RNF128, CDPF1, OTUD1, NT5M, RAB7B, ARSJ, STAT2, RCBTB2, C12orf75, TLE6, INHBE, UBE2S, RAP1GDS1, VEGFA, COQ2, ACSS1, LAMB4, IDNK, NUP155, TLR2, ABCC9, AK9, NDC1, TCF4, CDCA7, IL6R, DENND4C, CD74, H2BC7, PARP2, RCAN3, SELENBP1, HSD17B2, TICRR, FLCN, ROBO4, MFAP4, SAP30L, NR4A3, CENPO, PTPRR, CTSL, ABCB5, UBE3C, RUVBL2, PPM1H, ODF2, GDI1, SLC9A7, DCLRE1B, SLC43A2, FRS2, ESCO2, TPCN1, INCENP, EFNA1, TMEM127, REL, SACK1E, TMEM117, ELOVL7, H3C10, CXCL10, ZNF641, LHX4, CEP70, FHIP1A, PPP1R3C, CASTOR2, TAGLN2, MYO19, BCKDK, PGAM1, ITGB5, CDC25B, VSIG4, H4C1, CCSER1, TSC22D1, SLC11A1, ID4, TMEM171, ACBD7, PCDHGA6, PRR16, ANKRD42, DSC3, CTSA, CDH24, CYP7B1, LEMD2, RAD51, STAG3, RMDN2, MAN2A2, HMGB2, IL21R, IL13RA2, USP54, SLC26A2, OSMR, CGREF1, SAMSN1, PUS7, KLF10, CNIH3, AQP3, OSBP2, NAPA, CNTRL, H2AC21, SLC7A5, PRSS53, LARGE1, ITPKB, E2F7, ITGA10, XPR1, C3orf62, CCBE1, CCNL1, ACP2, TNFRSF21, TNFAIP6, ERBB3, NCAPD3, SHISAL1, ATP6V0B, NTRK3, GMPR, DALRD3, LMNB2, HECW1, SPECC1, RUVBL1, MAF, SAV1, NIP7, CENPL, SPC25, SNX9, SF3B3, TMEM43, MACF1, EME1, ASF1B, PCDHB13, VWA5A, MYC, TMEM154, FAM111B, ADGRF1, ERO1A, TPRG1L, CITED2, CDH4, WNT6, PRKAG2, SAPCD2, ADGRG6, H2AC15, CERS4, THRB, CA9, RALGAPA2, NUDCD2, H2BC13, CENPH, PCDH17, INPP5K, DIRAS1, CDCA8, NGFR, LRP2BP, ACSS2, KIF18A, UBXN10, BLM, DPYS, JCHAIN, FANCG, ABHD17C, ANGPTL6, QSOX2, LEKR1, COPRS, GPRIN3, RASAL1, GJB2, TRIM63, SOD2, ANKRD27, ATG9B, MCM5, OLFML3, STON2, MFSD1, TUBA1C, GABARAP, LIMS1, ZNF254, TMT1A, LRRC42, SEMA3E, NUDT1, GNAT2, SGTB, RRM1, NFKBIZ, HYDIN, ARL15, ZNF10, CCNE2, TNC, CHMP4B, DRC7, TRAIP, DUSP3, FBLN7, EZH2, MYBPH, BRI3, SKP2, ERFE, CLDN11, MYOZ2, VPS41, MYO6, GBP1, CAB39L, ADAMTS16, HOMER2, TGFB3, TIMP3, CETP, CACNB2, TGFBI, MFAP3L, PBX1, RAB9A, TUBE1, TRANK1, ELN, HVCN1, DARS1, ANLN, AQP7, NTRK1, CCDC18, MAP3K8, MMP16, SEMA6D, MAGEL2, HEXB, PROS1, PLPP4, PARD6B, PLEKHH1, CDH23, MSN, NUDT16, CYP27A1, EXOSC8, CABLES1, POFUT1, ZNF518B, H4C13, C1orf115, CATSPERT, H2AC11, NRARP, PKP2, NAGS, IKBIP, ABR, PDE3A, ANTXR1, OSR2, ZBTB40, TNFSF15, SYTL5, CHODL, NIPSNAP3A, STMN2, B3GLCT, ABHD4, ACKR3, CDCA2, CFAP298-TCP10L, FRZB, PRELID2, IGF2BP2, SFXN2, B3GALT2, ANKZF1, GIPR, ABCC5, ARHGEF37, REP15, FANCI, HDHD5, EPC1, H3C7, SLC26A7, DPP6, RAB3D, FN3K, BCAN, SLITRK6, CKS1B, FTL, PAPPA2, PLEKHA6, DNASE2, GAREM1, JADE1, CBLB, FOXL1, SCN4B, PCDHB7, CDCA5, TMX4, TNFRSF11B, CSRNP1, MIS18A, PHGDH, E2F1, VAT1, CRABP2, RAD54L, ERGIC1, NTM, FIRRM, RSL1D1, ANGPT4, ZNF337, ELOVL1, OGDHL, ATP6V1G1, OSTM1, SMC2, EFHD1, PSIP1, RAB9B, HMBS, UHRF1, PYGL, SLC46A3, NALF2, TOMM34, NRROS, CTSK, CXorf38, ACSM5, ITGA6, RAB11FIP4, FLVCR2, KLHDC8B, HSPH1, SELENOP, POLB, SEPTIN10, EPHA4, PASD1, PCDHAC1, AP1S2, PLAC9, TSR1, ACKR1, EXOSC9, CREBRF, NFKBIA, CFAP263, FHDC1, MMS22L, YAF2, PIP5K1A, RENBP, FGF2, MCOLN1, SGCZ, BARX1, MINDY1, MASTL, CEMIP, SCPEP1, TXNL4B, PSRC1, PIP5KL1, HSD17B14, MYO5C, GPR137B, EIF4H, HOXA5, OLFML2B, ETV3, FBXO32, CDKN2C, H3C14, HELLS, PWWP3B, DEPDC1, PINK1, PRDM11, VIPR2, TRIB2, CORO6, EIF4EBP2, TVP23A, POLQ, H2AC13, H2BC11, ADIRF, SSTR1, WDFY4, PBXIP1, ISLR, PRUNE2, FGD5, MAP7D3, B4GALNT3, FAM216B, NEDD4, GDE1, RASD2, MIMS2, ZBTB46, CASP12, C17orf113, HAUS4, TM4SF1, EMC1, TARS1, CDCA3, MASP1, POLA1, ISYNA1, SLC5A3, GTF2H3, SOAT1, RCN1, GNPDA1, AURKA, WASHC2A, NOG, RHBDD2, SH3PXD2B, ASPM, C22orf15, H2AC17, SPG21, BUB1, PCDHB10, USP30, ARID5B, INSC, PCK2, CDKN3, ALDH1B1, BEX1, MITF, CBLN2, P2RY2, GAS7, AHCYL2, CYP1A1, BACH2, NXPH3, H3C8, ACOT9, VIM, CTPS1, HMOX1, ARSB, PSD, FOXD1, SGO1, FOLR3, RCCD1, SRSF12, GPI, BMP2, ADAMTS4, ETV1, NPPB, VWF, LSAMP, CDK15, MAN1A2, CIP2A, CD200, LRRN3, PHF19, TRIM7, FBXO43, CLCA2, C12orf60, KNL1, TTC39A, SLAMF9, DESI1, MAPRE2, H3C1, PFN1, DUS2, DPYSL2, GOT1, CXXC5, BTN2A2, HSD17B13, ESM1, KCNK6, F3, DDIT4, BMF, CCDC188, TYMS, CEP55, TSHZ2, SPAG4, HOMER1, NMB, NLRC5, PPP1R15B, CDK2, EGR2, YPEL3, IGFBP5, RASSF9, PHACTR2, GPAT2, PLXDC2, FOXM1, FMNL3, TMEM140, ENPP1, IL4I1, PHYH, GRPEL1, EBF2, GPRC5C, GLYATL1, MEGF9, CENPU, FOXO3, NRP1, GGH, CAVIN2, HOPX, FOXN3, GBE1, ACAT2, SERBP1, SSTR3, GINS4, IL20, SAA1, SLC6A9, GLYATL2, DAAM2, ENTREP1, GART, ATP7A, SPP1, APBB1IP, SHC4, RBFA, MID1IP1, NOM1, CCNB1, PGAM5, KPNA2, SERPINB1, C21orf58, OASL, WDR19, MAK, ZNF521, PLK4, PCSK1, SCRG1, NME1, ENO1, NR5A2, PRIM1, CBX7, BFSP1, HES1, ODF2L, C18orf54, EGR1, MAP3K20, CEBPG, DYRK3, ATF7IP2, SEMA4A, CD93, NPY4R, ZBTB18, PLEKHA4, PRSS23, SETDB2, TMEM74B, GRIN2A, TRMO, EMD, ADCK1, WDR41, CDC20, GPR153, OGN, ZRANB3, CNKSR3, EIF5A, CXADR, KCNA1, PRNP, PDK2, ARSK, SERTM2, ORC1, KCNE4, ARHGAP29, GCNT3, GM2A, NPY1R, DUSP23, UCP3, AMOT, CIMAP1C, BDKRB1, ACTR3C, RAD51AP1, PCDHB14, VSIG10L2, MUC16, ASL, PAK6, NKX3-1, H2AZ1, BHLHE41, KCNJ15, VDAC2, JAKMIP3, ARHGEF39, MCM7, DYNC1I1, SPTLC2, KCND2, IQCN, APOC1, DACT3, SLC22A2, SLC44A2, FEN1, SLC1A5, SLC29A3, ZBTB20, OLFML2A, TMEM231, KMT5A, BAG1, RNF41, INMT, ZDHHC23, FADS1, GNPNAT1, FBXL20, SLC38A7, SLC25A25, A2M, TCF23, SLC38A5, ING1, LONRF2, AFMID, NTRK2, FBLN5, LCNL1, NCCRP1, SNX18, ALK, CPO, HMGCR, TNFRSF9, CNN1, ARMC2, S100A13, MNS1, CFAP44, TPM3, JUN, HAUS8, BAALC, GPR34

Column: 41419_2024_6767_MOESM3_ESM.xlsx-S4-Supplementary_Table_S4_Upstream_Regulator_Analysis_of_Ingenuity_Pathways_Analysis_conducted_on_genes_regulated_by_TME_in_OCSC
Genes (16): FOS, FOXM1, MYBL2, SKP2, CKAP2L, PRNP, IL1B, PCLAF, ATF4, FOXO3, S100A6, RAP1GDS1, CIP2A, HELLS, HIF1A, IL1A

Column: 41419_2024_6767_MOESM3_ESM.xlsx-S5-Supplementary_Table_S5_TaqMan_Gene_Expression_Assays_for_RT-qPCR
Genes (7): HPRT1, GAPDH, FOXM1, AURKA, PLK1, CDK1, CCNB1
